Paper: PMC9713705
Source: Rummagene, which extracts columns of genes from supplementary tables. Genes are given as human symbols even where the study used another organism, and not in the table's order.

Column: fmolb-09-1051072.nxml--Enzyme
Caption: species contain a set of genes encoding various classes of phosphatidylinositol glycan (PIG) protein (**Table 5**)  Cryptosporidium parvum enzymes in the biosynthesis of GPI-anchor*DPM1PIG-APIG-CPIG-HPIG-PPIG-QPIG-LPIG-MPIG-VPIG-BPIG-OPIG-KPIG-TPIG-U
Genes (10): DPM1, PIGA, PIGB, PIGC, PIGK, PIGL, PIGP, PIGQ, PIGT, PIGV
